Source: Rummagene, which extracts columns of genes from supplementary tables. Genes are given as human symbols even where the study used another organism, and not in the table's order.

Genes (12): MT-ND4L MT-ND1 MT-ND4 MT-ND5 MT-ND3 MT-CO1 MT-ND2 MT-CO3 MT-ND6 MT-ATP6 MT-ATP8 MT-CO2
Column: 41598_2021_Article_81622.nxml--Unnamed_0
Caption: The complete mitochondrial genome of M. cinereus is 17,67**3**  Composition and skewness of Muraenesox cinereus mitogenomeMitogenomeND1ND2COICOIIATP8ATP6COIIIND3ND4ND4LND5CytbND6tRNArRNACR

Genes (14): F3 ATP5PF GPR17 CD1C F2 F7 CD1D F9 CD1A F10 F12 F11 F8 F5
Column: 41598_2021_81622_MOESM2_ESM.docx-0-引物名称
Caption: genome of M. cinereus based on the complete mitochondria published by the predecessors13,69,70 (Table **S1**)  Supplementary Information

Paper: PMC7844273
